Paper: PMC8656144
Source: Rummagene, which extracts columns of genes from supplementary tables. Genes are given as human symbols even where the study used another organism, and not in the table's order.

Column: 41556_2021_805_MOESM2_ESM.xlsx-Supplementary_Table_1-Supplementary_Table_1_Complete_list_of_proteins_in_sEVs_NV_exomeres_and_supermeres_derived_from_DiFi_cells_identified_by_LC-MS_MS
Caption: with NV fractions and exomeres showing a marked overlap (Fig. 2a,b and Supplementary Table **1**)  Supplementary Tables 1–10. Supplementary Table 1. Complete list of proteins in sEVs, NV, exomeres and supermeres derived from DiFi cells identified by LC–MS/MS. Proteins with an average count ≥ 1 in each fraction were considered detectable. Spectral counts of proteins were normalized to the total spectral counts and log2-transformed. NV, non-vesicular; and sEV, small extracellular vesicle. Supplementary Table 2. Complete list of proteins in supermeres derived from DiFi, PANC-1 and MDA-MB-231 cells identified by LC–MS/MS. Proteins with an average count ≥ 1 in each fraction were considered detectable. Spectral counts of proteins were normalized to the total spectral counts and log2-transformed. NV, non-vesicular; and sEV, small extracellular vesicle. Supplementary Table 3. Top-20 most abundant proteins in supermeres derived from DiFi, PANC-1 and MDA-MB-231 cells identified by LC–MS/MS. Proteins with an average count ≥ 1 in each fraction were considered detectable. Spectral counts of proteins were normalized to the total spectral counts and log2-transformed. NV, non-vesicular; and sEV, small extracellular vesicle. Supplementary Table 4. Differential expression of miRNAs between cells and the sEV-P, exomeres and supermeres derived from DiFi cells. List of miRNAs generated by RNA-seq. sEV-P, small extracellular vesicle pellet. The P values were adjusted for multiple comparisons using the Benjamini–Hochberg procedure to decrease the FDR. Supplementary Table 5. Mean Ct value for miR-1246 and U6 in DiFi cells and extracellular compartments by qRT-PCR analysis. sEV-P, small extracellular vesicle pellet; Exom, Exomere; and Super, Supermere. Supplementary Table 6. Top-ten small nuclear RNAs in supermeres, apart from RNU2-1, that contain the miR-1246 sequence. The top-ten snRNAs in supermeres, apart from RNU2-1, by average reads. The red box marks the miR-1246 sequence. By average reads supermeres have an 8–19-, 4–6-, and 5–161-fold increase in read number between supermeres and small EV pellet, exomeres and cells, respectively. To the right of the alignment is the fold increase of supermeres over small EV pellet (S/P), exomeres (S/X) and cells (S/C). The numbers in red are from snRNAs that diverge from the miR-1246 sequence. The aligned region around the miR-1246 region is shown. Supplementary Table 7. Total normalized small-RNA reads containing miR-1246 in DiFi cells and extracellular fractions. sEV-P, small extracellular vesicle pellet; Exom, Exomere; and Super, Supermere. Supplementary Table 8. Expression of RNA-binding proteins in sEVs, NV, exomeres and supermeres. List of published RNA-binding proteins63,64 present in sEVs, NVs, exomeres and supermeres derived from DiFi cells identified by LC–MS/MS. NV, non-vesicular; and sEV, small extracellular vesicle. Supplementary Table 9. RNA-seq of mouse liver cells after treatment with exomeres and supermeres. Gen [...]
Genes (1838): A2M, AACS, AARS1, ABCA1, ABCC1, ABCC3, ABCE1, ABCF1, ABHD10, ABHD11, ABHD14B, ABI1, ABR, ABRAXAS2, ACAA1, ACAA2, ACACA, ACADVL, ACAT1, ACAT2, ACBD3, ACE2, ACLY, ACO1, ACO2, ACOT11, ACOT2, ACOT7, ACP1, ACP2, ACP3, ACSS1, ACSS2, ACTB, ACTBL2, ACTC1, ACTL6A, ACTN1, ACTN4, ACTR1A, ACTR1B, ACTR2, ACTR3, ACY1, ADAM10, ADAM15, ADAM17, ADAM9, ADAR, ADD1, ADD3, ADGRG1, ADH1C, ADH5, ADK, ADPRS, ADSL, ADSS2, AFDN, AGO2, AGRN, AHCY, AHSA1, AIFM1, AIMP1, AIMP2, AK2, AKAP1, AKR1A1, AKR1C1, AKR1C3, AKR7A2, AKR7A3, AKTIP, ALCAM, ALDH16A1, ALDH18A1, ALDH1A1, ALDH1B1, ALDH2, ALDH7A1, ALDH9A1, ALDOA, ALDOB, ALDOC, AMACR, ANAPC4, ANKH, ANKRD28, ANO6, ANP32A, ANXA11, ANXA2, ANXA3, ANXA4, ANXA7, AP1B1, AP1G1, AP1G2, AP1M1, AP1M2, AP1S1, AP2A1, AP2A2, AP2B1, AP2M1, AP3B1, AP3D1, AP3S1, APEH, APEX1, API5, APLP2, APOE, APP, APPL1, APRT, AQR, ARCN1, ARF1, ARF5, ARF6, ARFGEF1, ARFGEF2, ARHGAP1, ARHGAP17, ARHGDIA, ARHGEF1, ARHGEF39, ARHGEF7, ARL6IP1, ARL8A, ARL8B, ARMC8, ARPC1A, ARPC1B, ARPC2, ARPC3, ARPC4, ARPC5, ARRB1, ARRDC1, ARSA, ART3, ASAH1, ASL, ASS1, ATG7, ATIC, ATL3, ATP1A1, ATP1B1, ATP1B3, ATP2B1, ATP2B4, ATP4A, ATP5F1A, ATP5F1B, ATP6AP2, ATP6V1A, ATP6V1B2, ATP6V1H, ATP8B1, ATR, ATRN, ATXN10, B2M, B3GNT3, B4GALT1, B4GALT4, BABAM2, BAG5, BAG6, BAIAP2, BAIAP2L1, BCAM, BCAP31, BCAT2, BCCIP, BIRC6, BLMH, BLVRA, BLVRB, BMP4, BOP1, BPNT1, BRCC3, BROX, BSG, BTF3, BUB3, BZW2, C1QBP, C1R, C3, CA12, CAB39, CACYBP, CAD, CADPS, CALM1, CALR, CAMK2D, CAND1, CANT1, CAP1, CAPN1, CAPN5, CAPN7, CAPNS1, CAPRIN1, CAPZA1, CAPZA2, CAPZB, CARM1, CARMIL1, CARS1, CARS2, CASK, CASP6, CAT, CBLB, CBR1, CBS, CBX3, CC2D1A, CCAR1, CCAR2, CCT2, CCT3, CCT4, CCT5, CCT6A, CCT7, CCT8, CD151, CD276, CD44, CD46, CD47, CD55, CD59, CD63, CD81, CD82, CD9, CD99, CDC37, CDC42, CDCP1, CDH17, CDHR1, CDK1, CEACAM1, CEACAM5, CEACAM6, CEMIP, CEMIP2, CEP55, CFL1, CHAF1B, CHD4, CHERP, CHMP1A, CHMP1B, CHMP2A, CHMP4A, CHMP4B, CHMP4C, CHMP5, CIB1, CKAP5, CKMT1A, CLDN1, CLDN2, CLDN3, CLDN4, CLDN7, CLDND1, CLIC1, CLIC4, CLN3, CLPB, CLRN3, CLSTN1, CLSTN2, CLSTN3, CLTA, CLTC, CLU, CMAS, CMPK1, CNDP2, CNOT1, CNOT11, CNOT9, CNP, COCH, COG2, COMT, COPA, COPB1, COPB2, COPE, COPG1, COPG2, COPS2, COPS3, COPS4, COPS5, COPS6, COPS7A, COPS7B, COPS8, CORO1A, CORO1B, CORO1C, CORO7, CPNE1, CPNE3, CPOX, CPPED1, CPSF1, CPSF2, CPSF6, CPSF7, CREG1, CRK, CRYL1, CRYZ, CS, CSDE1, CSE1L, CSK, CSNK1A1, CST3, CSTB, CSTF1, CSTF3, CTBP1, CTBP2, CTH, CTNNA1, CTNNB1, CTNND1, CTPS1, CTPS2, CTSA, CTSB, CTSC, CTSD, CTSF, CTSH, CTSS, CTSV, CTSZ, CUL1, CUL2, CUL3, CUL4A, CUL4B, CXADR, CYFIP1, CYRIB, DAG1, DARS1, DCD, DCK, DCPH1, DCPS, DCTN1, DCTN4, DCTPP1, DCXR, DDAH1, DDAH2, DDB1, DDB2, DDC, DDR1, DDX1, DDX17, DDX19A, DDX21, DDX23, DDX39A, DDX39B, DDX3X, DDX42, DDX5, DDX6, DECR1, DEK, DERA, DHX15, DHX16, DHX36, DHX9, DIAPH1, DIAPH2, DIP2A, DIP2B, DIS3, DKC1, DLD, DLG1, DLST, DMD, DNAJA1, DNAJA2, DNAJB1, DNAJB11, DNAJC10, DNAJC13, DNAJC3, DNAJC5, DNASE1, DNASE1L1, DNM1L, DNM2, DNPEP, DNPH1, DOCK7, DPEP1, DPP3, DPP4, DPP7, DPP9, DPY30, DPYSL2, DRG1, DSC2, DSG1, DSG2, DSP, DSTN, DTX2, DTX4, DYNC1H1, DYNC1I2, DYNC1LI1, DYNC1LI2, DYNLL1, DYNLT1, ECE1, ECH1, ECHDC1, ECI1, ECM1, ECPAS, EEA1, EEF1A1, EEF1B2, EEF1D, EEF1E1, EEF1G, EEF2, EEFSEC, EFNB1, EFNB2, EFTUD2, EGFR, EHD1, EHD4, EIF2A, EIF2B1, EIF2B4, EIF2B5, EIF2S1, EIF2S2, EIF2S3, EIF3A, EIF3B, EIF3C, EIF3D, EIF3E, EIF3F, EIF3H, EIF3I, EIF3K, EIF3L, EIF3M, EIF4A1, EIF4A2, EIF4A3, EIF4E, EIF4G1, EIF5, EIF5A, EIF5B, EIF6, ELAC2, ELOB, ELOC, EMG1, EML2, EML3, EML4, ENGASE, ENO1, ENO2, ENTPD5, EPB41L1, EPB41L2, EPB41L4B, EPB41L5, EPCAM, EPHA1, EPHA2, EPHB1, EPHB2, EPHB3, EPHB4, EPHX2, EPM2AIP1, EPN1, EPPK1, EPRS1, EPS8, EPS8L3, ERBB2, ERBB3, ERO1A, ERP29, ERP44, ESD, ESRP1, ETF1, ETFA, ETFB, ETHE1, EXOC4, EXOSC2, EXOSC6, EXOSC8, EXOSC9, EXT1, EXT2, EZR, F11R, F3, F5, F8A1, FABP1, FABP5, FAH, FAHD1, FAM120A, FAM171A1, FAM234A, FANCI, FARP1, FARP2, FARSA, FARSB, FASN, FAT1, FBL, FBP1, FBXL18, FCGBP, FCSK, FDPS, FEN1, FERMT1, FGFR4, FGL2, FH, FKBP4, FLAD1, FLG2, FLII, FLNA, FLNB, FLOT1, FLOT2, FLVCR1, FNTA, FNTB, FOCAD, FOLR1, FRAS1, FUCA1, FUCA2, FUT2, FYN, G3BP1, G3BP2, G6PD, GAA, GALC, GALE, GALK1, GALK2, GALM, GALNS, GALNT2, GALNT4, GALNT6, GANAB, GAPDH, GART, GAS6, GBA1, GCLC, GCN1, GCNT1, GDA, GDI1, GDI2, GDPD5, GEMIN5, GET4, GFPT1, GFUS, GGCT, GGH, GID8, GIPC1, GLA, GLB1, GLCE, GLG1, GLO1, GLS, GLT8D1, GLUD1, GLUL, GMDS, GMPPA, GMPPB, GMPR2, GMPS, GNA11, GNA13, GNAI1, GNAI2, GNAI3, GNAQ, GNAS, GNB1, GNB2, GNE, GNG12, GNL1, GNPDA1, GNPDA2, GNPNAT1, GNPTG, GNS, GOLIM4, GOLPH3, GORASP2, GOT1, GOT2, GPA33, GPHN, GPI, GPRC5A, GPS1, GPX1, GPX2, GRB2, GRB7, GRHPR, GRN, GRWD1, GSK3A, GSK3B, GSN, GSPT1, GSR, GSS, GSTK1, GSTO1, GTF2I, GTF3C4, GUSB, GYS1, H1-2, H1-4, H1-5, H2AC11, H2AC18, H2AX, H2AZ2, H2BC21, H2BC5, H3-3A, H3C15, H4C1, HADH, HARS1, HAT1, HCFC1, HDAC1, HDAC2, HDLBP, HEATR1, HEATR5A, HEATR5B, HEBP1, HEPH, HEXA, HEXB, HGH1, HGS, HIBADH, HIBCH, HIP1R, HK1, HK2, HLA-A, HLA-B, HLA-C, HMGB1, HMGCS1, HMGCS2, HNRNPA1, HNRNPA2B1, HNRNPA3, HNRNPAB, HNRNPC, HNRNPD, HNRNPDL, HNRNPF, HNRNPH2, HNRNPK, HNRNPL, HNRNPM, HNRNPR, HNRNPU, HNRNPUL1, HNRNPUL2, HPDL, HPRT1, HRNR, HS3ST1, HS6ST2, HSD17B10, HSD17B4, HSDL2, HSP90AA1, HSP90AB1, HSP90B1, HSPA13, HSPA1A, HSPA1L, HSPA4, HSPA5, HSPA6, HSPA8, HSPA9, HSPBP1, HSPD1, HSPE1, HSPG2, HSPH1, HTATIP2, HTRA1, HTRA2, HTT, HUWE1, HYOU1, IARS1, IARS2, ICAM1, IDE, IDH1, IDH2, IDI1, IDUA, IFI30, IGF1R, IGSF8, ILF2, ILF3, IMPDH2, INF2, INPP1, INPP4B, INSR, IPO11, IPO4, IPO5, IPO7, IPO9, IQGAP1, IQGAP3, ISOC1, ISOC2, IST1, ITCH, ITGA2, ITGA3, ITGA6, ITGA9, ITGAV, ITGB1, ITGB4, ITGB5, ITGB6, ITM2B, ITPA, JAG1, JAK1, JUP, KARS1, KDM1A, KHDRBS1, KHK, KHSRP, KIF23, KIF5B, KIRREL1, KIT, KL, KLC1, KLC2, KLC4, KLK10, KLK6, KNTC1, KPNA1, KPNA2, KPNA3, KPNA4, KPNA6, KPNB1, KRAS, KRT1, KRT10, KRT14, KRT16, KRT17, KRT18, KRT19, KRT2, KRT20, KRT23, KRT4, KRT5, KRT6A, KRT6C, KRT77, KRT78, KRT8, KRT9, KRTCAP3, KTN1, KYAT3, LAMA2, LAMA3, LAMA5, LAMB1, LAMB3, LAMC1, LAMC2, LAMP1, LAMP2, LAMTOR1, LANCL2, LAP3, LARS1, LCK, LCP1, LDHA, LDHB, LDLR, LFNG, LGALS3, LGALS3BP, LGALS4, LGMN, LGR5, LIG1, LIN7C, LIPA, LIPG, LIPH, LLGL2, LMAN2, LMNA, LMNB1, LONP1, LRBA, LRP1, LRP5, LRP6, LRPPRC, LRRC1, LRRC47, LSR, LSS, LTA4H, LTBP1, LY75, LYN, LYPLA1, LYPLA2, M6PR, MACC1, MACF1, MACROH2A1, MAN1B1, MAN2B1, MANBA, MAP2K3, MAPK1, MAPK13, MAPK3, MAT2A, MAT2B, MATR3, MBTPS1, MCM2, MCM3, MCM4, MCM5, MCM6, MCM7, MDH1, MDH2, MDK, ME1, ME2, MED14, MED23, MELTF, MEMO1, MEP1A, MET, METAP2, MFGE8, MGAT5, MIB1, MID1, MIF, MINK1, MINPP1, MITD1, MME, MMP11, MMP14, MMP15, MMS19, MMUT, MOB4, MOV10, MPST, MPZL1, MRI1, MSH2, MSH6, MST1R, MTA1, MTA2, MTAP, MTHFD1, MTREX, MUC13, MVB12A, MVB12B, MVD, MVP, MYH1, MYH14, MYH4, MYH9, MYL12A, MYL12B, MYL6, MYO15B, MYO18A, MYO1B, MYO1C, MYO1D, MYO1E, MYO5B, MYO6, MYORG, NAA10, NAA15, NAA25, NAAA, NADSYN1, NAE1, NAGA, NAGK, NAGLU, NAMPT, NANS, NAP1L1, NAP1L4, NAPA, NAPRT, NARS1, NAT10, NAXE, NBEAL2, NCAPD2, NCAPG, NCBP1, NCK2, NCKAP1, NCR3LG1, NCSTN, NDRG1, NECTIN2, NECTIN3, NEDD4L, NELFB, NELFCD, NEU1, NHEJ1, NHLRC2, NHLRC3, NIBAN2, NID1, NIF3L1, NIT2, NME1, NME2, NMT1, NOL11, NOL6, NONO, NOP2, NOP56, NOP58, NOTCH1, NOTCH2, NPC1, NPC2, NPEPL1, NPEPPS, NPLOC4, NPM1, NPNT, NPTN, NQO1, NRAS, NRBP1, NRCAM, NRDC, NRP2, NSF, NSFL1C, NSUN2, NT5C, NT5C2, NT5E, NUCB1, NUCLEOLIN, NUDC, NUDCD1, NUDT21, NUDT5, NUMA1, NUP107, NUP133, NUP155, NUP160, NUP188, NUP205, NUP214, NUP37, NUP43, NUP54, NUP85, NUP88, NUP93, NUP98, NUTF2, NXF1, OAS3, OCLN, OGT, OLA1, OLFM4, OPA1, OPLAH, OSBP, OSGEP, OTUB1, OXSM, OXSR1, P4HB, PA2G4, PABPC1, PABPC4, PACSIN2, PAFAH1B1, PAFAH1B3, PAICS, PAIP1, PAK1, PALD1, PAPOLA, PAPSS1, PAPSS2, PARK7, PARP1, PARP4, PCBP1, PCBP2, PCCB, PCDH1, PCID2, PCK2, PCNA, PCSK5, PCSK6, PCSK9, PCYT2, PDCD10, PDCD6, PDCD6IP, PDE12, PDIA3, PDIA4, PDIA6, PDS5B, PDXK, PEBP1, PEF1, PEPD, PERP, PFAS, PFDN5, PFKL, PFKM, PFKP, PFN1, PGAM1, PGAP6, PGD, PGK1, PGLS, PGM2, PGM2L1, PGM3, PGP, PIK3C2B, PIK3R1, PITPNB, PKM, PKP2, PKP3, PKP4, PLAA, PLAU, PLAUR, PLBD1, PLBD2, PLCB3, PLCD1, PLCD3, PLCG1, PLEC, PLEK2, PLOD1, PLOD3, PLP2, PLPP2, PLS1, PLS3, PLSCR1, PLSCR3, PLTP, PLXNA1, PLXNA2, PLXNB1, PLXNB2, PM20D2, PMPCA, PNKP, PNP, PODXL2, POF1B, POLA1, POLD1, POLD2, POLR1A, POLR1B, POLR1C, POLR2A, POLR2B, POLR2C, POLR3A, POR, POTEE, PPA1, PPA2, PPAT, PPIB, PPM1F, PPM1G, PPME1, PPP1CA, PPP1CB, PPP1R12A, PPP1R7, PPP2CA, PPP2R1A, PPP2R2A, PPP3CA, PPP4C, PPP4R3A, PPP5C, PPP6C, PPP6R3, PPT1, PRCP, PRDX1, PRDX2, PRDX3, PRDX4, PRDX5, PRDX6, PREP, PRKAG1, PRKAR2A, PRKCSH, PRKDC, PRMT1, PRMT5, PROCR, PROM1, PRPF19, PRPF4, PRPF8, PRPS2, PRPSAP1, PRPSAP2, PRSS22, PRSS23, PRSS3, PRSS8, PSAP, PSAT1, PSMA1, PSMA2, PSMA3, PSMA4, PSMA5, PSMA6, PSMA7, PSMB1, PSMB10, PSMB2, PSMB3, PSMB4, PSMB5, PSMB6, PSMB7, PSMB8, PSMC1, PSMC2, PSMC3, PSMC4, PSMC5, PSMC6, PSMD1, PSMD11, PSMD12, PSMD13, PSMD14, PSMD2, PSMD3, PSMD5, PSMD6, PSMD7, PSMD8, PSME1, PSME2, PSME3, PSME4, PSPC1, PTBP1, PTGES3, PTGFRN, PTK7, PTPA, PTPN1, PTPN11, PTPN23, PTPRA, PTPRF, PTPRG, PTPRK, PTTG1IP, PUF60, PURA, PURB, PUS7, PVR, PYCR1, PYCR3, PYGB, PYGL, QDPR, QNG1, QPCT, QPRT, QSOX1, QSOX2, QTRT1, RAB10, RAB11A, RAB13, RAB14, RAB1A, RAB1B, RAB20, RAB22A, RAB25, RAB2A, RAB35, RAB5A, RAB5B, RAB5C, RAB7A, RAB8A, RABGAP1, RABGGTA, RAC1, RACK1, RAD21, RAD50, RAE1, RALA, RALB, RALY, RAN, RANBP1, RANBP2, RANGAP1, RAP1A, RAP1B, RAP1GDS1, RAP2A, RAP2B, RAP2C, RARS1, RASA1, RB1, RBBP4, RBBP7, RCC1, RCC2, RCN1, RECQL, RELA, RHBDF1, RHBDF2, RHOA, RHOB, RHOG, RIOX2, RNASE1, RNF20, RNF213, RNH1, RNPEP, RO60, RPA1, RPA2, RPA3, RPIA, RPL10, RPL10A, RPL11, RPL12, RPL14, RPL17, RPL18, RPL18A, RPL21, RPL22, RPL23, RPL27, RPL27A, RPL3, RPL30, RPL38, RPL4, RPL5, RPL6, RPL7, RPL7A, RPL8, RPL9, RPLP0, RPLP1, RPLP2, RPP30, RPRD1B, RPS10, RPS11, RPS12, RPS13, RPS14, RPS15A, RPS16, RPS17, RPS18, RPS2, RPS20, RPS23, RPS25, RPS27, RPS27A, RPS3, RPS3A, RPS4X, RPS5, RPS6, RPS6KA1, RPS6KA3, RPS7, RPS8, RPS9, RPSA, RRAS, RRBP1, RRM1, RRM2, RRP9, RSU1, RTCB, RTKN, RTN3, RTN4, RTRAF, RUVBL1, RUVBL2, S100A11, S100A6, S100A9, SAE1, SART3, SATB1, SBDS, SBNO1, SCAMP2, SCAMP3, SCARB1, SCARB2, SCFD1, SCLY, SCRIB, SCYL2, SDC1, SDC4, SDCBP, SDCBP2, SDF4, SDHA, SEC13, SEC16A, SEC23A, SEC23B, SEC23IP, SEC24A, SEC24B, SEC24C, SEC31A, SEH1L, SELENBP1, SEMA3A, SEMA3C, SEMA4B, SEMA4D, SEMA4G, SEMA5A, SEPHS1, SEPTIN11, SEPTIN7, SEPTIN9, SERINC1, SERINC3, SERINC5, SERPINB1, SERPINB3, SERPINB5, SERPINB6, SERPINC1, SERPINE2, SERPINH1, SERPINI1, SET, SETD3, SF3A1, SF3A2, SF3A3, SF3B1, SF3B2, SF3B3, SF3B4, SF3B5, SF3B6, SFN, SFPQ, SGSH, SGTA, SH3BP4, SH3GL1, SHB, SHC1, SHMT1, SHMT2, SIAE, SIN3A, SKIC2, SKIC3, SKIC8, SKP1, SLC12A2, SLC12A7, SLC16A1, SLC19A1, SLC1A4, SLC1A5, SLC26A6, SLC29A1, SLC29A2, SLC2A1, SLC31A1, SLC38A1, SLC38A2, SLC38A5, SLC39A10, SLC39A14, SLC39A6, SLC3A2, SLC43A1, SLC44A1, SLC44A2, SLC52A2, SLC5A6, SLC6A6, SLC7A1, SLC7A5, SLC7A8, SMARCA5, SMARCB1, SMARCC1, SMARCC2, SMARCD2, SMC1A, SMC2, SMC3, SMC4, SMCHD1, SMOC1, SMPDL3B, SMS, SMU1, SNAP23, SND1, SNF8, SNRNP200, SNRNP40, SNRPA1, SNRPB, SNRPD1, SNRPD2, SNRPD3, SNRPE, SNRPF, SNRPN, SNTB1, SNX33, SNX8, SNX9, SOD2, SORD, SORT1, SPAST, SPINT1, SPINT2, SPR, SPTAN1, SPTBN1, SPTBN2, SRC, SRI, SRM, SRP14, SRP72, SRPK1, SRPX2, SRRT, SRSF1, SSB, SSBP1, SSRP1, ST14, ST3GAL4, ST6GAL1, STAG1, STAG2, STAM, STAMBP, STAP2, STARD10, STAT1, STAT3, STC2, STIP1, STK24, STRAP, STRN, STX4, STXBP2, STXBP3, SUB1, SUCLA2, SUCLG1, SUCLG2, SUGT1, SULT2B1, SUPT16H, SUPT5H, SUPT6H, SYK, SYMPK, SYNCRIP, SYNE2, SYNGR2, SYPL1, TAGLN2, TALDO1, TARDBP, TARS1, TBC1D4, TBCB, TBL1XR1, TCN1, TCP1, TES, TFG, TFRC, TGFBI, TGFBR2, THAP12, THBS1, THOC1, THOC2, THOC5, THOC6, THOP1, TIMP1, TINAGL1, TJP2, TK1, TKT, TLN1, TLN2, TM9SF2, TM9SF3, TM9SF4, TMBIM1, TMC6, TMC7, TMED10, TMEM165, TMEM176B, TMEM200A, TMEM63A, TMEM87A, TMPRSS4, TNIK, TNK2, TNPO1, TNPO2, TNPO3, TNS4, TOLLIP, TOM1, TOM1L1, TOMM70, TOP1, TOP2A, TOP2B, TOR1B, TP53RK, TPI1, TPM3, TPM4, TPP1, TPP2, TPR, TPT1, TRABD2A, TRAP1, TRIM16, TRIM2, TRIM25, TRIM28, TRMT1, TRMT6, TRMT61A, TRRAP, TSG101, TSKU, TSLIG3A, TSLIG3B, TSN, TSNAX, TSPAN1, TSPAN14, TSPAN15, TSPAN5, TSPAN6, TSPAN8, TTC38, TTLL12, TTYH3, TUBA1B, TUBA1C, TUBA4A, TUBB, TUBB3, TUBB4A, TUBB4B, TUBB6, TUBG1, TUBGCP3, TUFM, TXN, TXNDC5, TXNL1, TXNRD1, TXNRD2, U2AF2, U2SURP, UAP1, UAP1L1, UBA1, UBA2, UBA3, UBA5, UBA6, UBE2D3, UBE2L3, UBE2M, UBE2N, UBE4B, UBR4, UBTD1, UCHL5, UEVLD, UFL1, UGDH, UGGT1, UGP2, UMPS, UNC45A, UPF1, UROD, USO1, USP10, USP14, USP24, USP39, USP5, USP6NL, USP7, USP9X, UTP4, UXS1, VAC14, VAMP3, VARS1, VASP, VAT1, VAV3, VBP1, VCL, VCP, VIL1, VIRMA, VPS13C, VPS25, VPS26A, VPS28, VPS29, VPS35, VPS36, VPS37B, VPS37C, VPS4A, VPS4B, VPS51, VPS52, VTA1, VWA2, WARS1, WASF2, WASHC4, WASHC5, WDFY1, WDR1, WDR11, WDR12, WDR26, WDR43, WDR5, WDR77, WDR82, WWP1, WWP2, XPNPEP1, XPO1, XPO4, XPO5, XPO7, XPOT, XRCC5, XRCC6, XRN2, YARS1, YBX1, YES1, YWHAB, YWHAE, YWHAG, YWHAH, YWHAQ, YWHAZ, ZC3HAV1, ZDHHC20, ZDHHC5, ZFR, ZW10, ZZEF1

Column: 41556_2021_805_MOESM2_ESM.xlsx-Supplementary_Table_3-Supplementary_Table_3_Top_20_most_abundant_proteins_in_supermeres_derived_from_DiFi_PANC-1_and_MDA-MB-231_cells_identified_by_LC-MS_MS
Genes (20): ACTB, ACTN4, ALDH1A1, ALDOA, CDH17, CTSD, EEF1A1, EEF2, ENO1, FLNB, GPI, HSP90AA1, HSP90AB1, HSPA8, LDHA, LDHB, PKM, SPTAN1, TGFBI, TKT

Column: 41556_2021_805_MOESM2_ESM.xlsx-Supplementary_Table_8-Supplementary_Table_8_Expression_of_RNA-binding_proteins_in_sEVs_NV_exomeres_and_supermeres
Genes (550): AARS1, ABCE1, ABCF1, ACAA2, ACAT1, ACO1, ACO2, ACTN4, ADAR, ADD1, ADD3, ADK, AHNAK, AIMP1, AKAP1, AKAP8, ALDH18A1, ALDH7A1, ALDOA, ALDOC, ANP32A, ANP32B, ANXA11, ANXA2, ANXA7, APEH, APEX1, API5, AQR, ARCN1, ARF1, ARHGEF1, ARHGEF2, ARPC1B, ASS1, ATP1A1, ATP5F1A, ATP5F1B, ATXN2L, BCCIP, BOP1, BRIX1, BTF3, BZW1, BZW2, CACYBP, CALR, CAND1, CAPRIN1, CARHSP1, CAT, CCAR1, CCT2, CCT3, CCT4, CCT6A, CD44, CDC5L, CFL1, CGN, CHERP, CHMP4B, CLNS1A, CLTC, CNDP2, CNOT1, COPB1, COPG1, CORO1A, CPNE3, CPSF6, CPSF7, CRKL, CS, CSDE1, CSE1L, CSTB, CSTF1, CSTF3, CTNNA1, CTNND1, CYCS, DARS1, DAZAP1, DBNL, DBR1, DCD, DDX1, DDX17, DDX19A, DDX21, DDX23, DDX39A, DDX39B, DDX3X, DDX42, DDX46, DDX5, DDX6, DEK, DHX15, DHX16, DHX29, DHX30, DHX36, DHX8, DHX9, DIAPH1, DKC1, DLD, DNAJA1, DNAJC2, DSP, DYNC1H1, DYNC1I2, DYNC1LI1, EDC4, EEF1A1, EEF1G, EEF2, EFTUD2, EIF1AX, EIF2S1, EIF2S2, EIF3A, EIF3B, EIF3C, EIF3D, EIF3E, EIF3H, EIF3I, EIF3L, EIF4A1, EIF4A2, EIF4A3, EIF4E, EIF4G1, EIF4G2, EIF5, EIF5A, EIF5B, ELAC2, EMG1, EML4, ENO1, EPB41L2, EPPK1, EPRS1, EPS8L3, ERH, ERP29, ETF1, EWSR1, EXOSC2, EXOSC6, EXOSC9, EZR, F11R, FAM120A, FARSA, FARSB, FASN, FBL, FDPS, FEN1, FKBP1A, FKBP4, FLNA, FLNB, FN1, FUBP1, FUBP3, G3BP1, G3BP2, GANAB, GAPDH, GDI2, GEMIN5, GGCT, GLRX3, GMPR2, GNE, GOT2, GRB2, GRN, GRWD1, GSPT1, GTPBP1, H1-2, H1-4, H1-5, H4C1, HADH, HDAC2, HDGF, HDLBP, HEATR1, HIBADH, HLA-A, HMGB1, HMGB2, HNRNPA1, HNRNPA2B1, HNRNPA3, HNRNPAB, HNRNPC, HNRNPD, HNRNPF, HNRNPH2, HNRNPK, HNRNPL, HNRNPM, HNRNPR, HNRNPU, HNRNPUL1, HNRNPUL2, HOOK1, HSD17B10, HSP90AA1, HSP90AB1, HSP90B1, HSPA1A, HSPA5, HSPA8, HSPA9, HSPB1, HSPD1, HSPE1, HUWE1, IDH1, IDH2, IGF2BP2, ILF2, ILF3, IPO4, IPO5, IREB2, KHDRBS1, KHSRP, KPNA2, KPNB1, KRT18, KTN1, LAMA2, LASP1, LDHA, LDHB, LGALS3, LIN7C, LMNA, LRP1, LRPPRC, LRRC47, LSM2, LTA4H, LUC7L2, MACF1, MACROH2A1, MAGOH, MAPRE1, MARK2, MAT2A, MATR3, MCAT, MDH1, MDH2, METAP2, MOV10, MTHFD1, MTREX, MYBBP1A, MYH14, MYH9, MYO18A, NAA15, NAA50, NAP1L1, NAP1L4, NARS1, NAT10, NCBP1, NCBP2, NCOA5, NDRG1, NMD3, NME1, NMT1, NOC4L, NOL11, NOL6, NONO, NOP2, NOP56, NOP58, NPM1, NPM3, NQO1, NSF, NSFL1C, NSUN2, NUCLEOLIN, NUDT16L1, NUDT21, NXF1, OLA1, P4HB, PA2G4, PABPC1, PABPC4, PAFAH1B3, PAICS, PAIP1, PARK7, PARP1, PCBP1, PCBP2, PCSK9, PDCD6IP, PDIA3, PDIA4, PDLIM5, PDS5A, PEBP1, PEF1, PFN1, PHF5A, PLEC, POLR2A, POLR2B, POP1, PPIB, PPID, PRDX1, PRDX3, PRKAR2A, PRKDC, PRKRA, PRMT1, PRP4K, PRPF31, PRPF8, PSMA4, PSMB1, PSMC1, PSMC2, PSPC1, PTBP1, PTPN1, PTPN12, PUF60, PURA, PURB, PUS1, PUS7, RALY, RAN, RANBP2, RBBP5, RBM14, RBM25, RBM39, RBM4, RCC2, REPIN1, RNH1, RPL10, RPL10A, RPL11, RPL12, RPL13, RPL13A, RPL14, RPL17, RPL18, RPL18A, RPL19, RPL21, RPL22, RPL23, RPL24, RPL27, RPL27A, RPL28, RPL3, RPL30, RPL31, RPL32, RPL35A, RPL38, RPL4, RPL5, RPL6, RPL7, RPL7A, RPL8, RPLP0, RPLP2, RPP30, RPRD1B, RPRD2, RPS10, RPS11, RPS12, RPS13, RPS14, RPS15A, RPS16, RPS17, RPS18, RPS19, RPS2, RPS20, RPS23, RPS24, RPS25, RPS26, RPS27, RPS27A, RPS3, RPS3A, RPS4X, RPS5, RPS6, RPS7, RPS8, RPS9, RPSA, RRBP1, RRP9, RTN4, RTRAF, S100A16, S100A9, SART3, SBDS, SCAMP2, SCAMP3, SEC23IP, SEC31A, SEPTIN11, SEPTIN7, SERPINH1, SF3A1, SF3A2, SF3A3, SF3B1, SF3B2, SF3B4, SFPQ, SLC25A5, SLC3A2, SMC1A, SMG1, SND1, SNRNP200, SNRNP40, SNRPA1, SNRPB, SNRPD1, SNRPD2, SNRPD3, SNRPF, SNRPG, SNTB1, SNTB2, SPAG9, SPTAN1, SPTBN1, SRP14, SRP68, SRP72, SRPK1, SRRT, SRSF1, SRSF2, SRSF7, SSB, SSBP1, SSRP1, STIP1, STRAP, STRBP, SUB1, SUCLG1, SUPT16H, SUPT5H, SUPT6H, SYNCRIP, SYNE2, TAGLN2, TARDBP, TARS1, TCP1, TES, TFRC, THUMPD1, TKT, TLN1, TMED10, TNPO1, TOP1, TOP2A, TPR, TPT1, TRA2B, TRAP1, TRIM25, TRIM28, TRMT1, TRMT6, TSLIG3A, TSLIG3B, TSNAX, TUFM, TWF2, TXN, TXNDC5, U2AF2, U2SURP, UBA1, UBE2L3, UBE2M, UBE2N, UBE2O, UBQLN1, UCHL5, UPF1, USO1, USP10, UTP15, VCP, VIL1, VIM, VIRMA, WDR43, WDR75, XPO5, XRCC5, XRCC6, XRN2, YARS1, YBX1, YWHAB, YWHAE, YWHAG, YWHAZ, ZC3H15, ZC3HAV1, ZFR, ZNF638
